Paper: PMC8436187
Gene lists read by software from the paper's tables and supplementary files (Rummagene). Names were converted to human gene symbols, whatever the organism studied; row order is not kept.

Column: v1.xml-Table_1-Target
Genes (9): AGER, ALK, ALOX5, CASP8, GSDMD, HMGB1, NLRP3, PLCG1, STING1
